Paper: PMC10866932
Source: Rummagene, which extracts columns of genes from supplementary tables. Genes are given as human symbols even where the study used another organism, and not in the table's order.

Column: 41419_2024_6533_MOESM4_ESM.docx-2-Protein
Genes (12): METTL14, MMP9, GAPDH, CD44, HNF1A, SOX2, SALL4, FTO, ALKBH5, WTAP, METTL3, MYC
